Paper: PMC3659048
Source: Rummagene, which extracts columns of genes from supplementary tables. Genes are given as human symbols even where the study used another organism, and not in the table's order.

Column: pone.0064058.s011.xls-som_cls_genes-Unnamed_1
Caption: which contained hundreds to thousands of genes sharing a distinct expression pattern (Figure 3, **Table S2**)  Custering of developmentally regulated zebrafish genes.(XLS)  Click here for additional data file
Genes (5): C6, C2, C3, C5, C4A
